Paper: PMC12319232
Gene lists read by software from the paper's tables and supplementary files (Rummagene). Names were converted to human gene symbols, whatever the organism studied; row order is not kept.

Column: ENE-32-e70301-s001.docx-0-AARS; ENE-32-e70301-s001.docx-0-AARS_1
Genes (52): ACTC1 ANKRD1 ARL6IP1 ATP7A BSCL2 CADM3 CLTCL1 COX6A1 DARS2 DHH DNAJC3 DSP EGR2 ERCC8 FBXO38 FLNC GATAD1 GLA HADHA HK1 HSPB8 JAG1 KCNC3 L1CAM LMNA MARS1 MME MTMR2 MYH6 MYPN NEFH NRAS PDHA1 PHYH PMM2 POLR3A PRNP RAB7A RIT1 SCN10A SCYL1 SIGMAR1 SLC52A1 SOS1 SPG7 SQSTM1 TDP1 TNNI3 TTBK2 TYMP VPS13A XK

Column: ENE-32-e70301-s001.docx-0-ABCA1; ENE-32-e70301-s001.docx-0-ABCA1_1
Genes (51): ACTN2 ANO5 ARSA B4GALNT1 CASQ2 CNBP CPOX DCAF8 DHTKD1 DNM2 DST ELP1 ETFDH FGD4 FLVCR1 GBA2 GLE1 HADHB HMBS IARS2 JPH2 KIF1A LAMA4 LRSAM1 MATR3 MORC2 MTRFR MYH7 NAGA NEFL NTRK1 PDK3 PIGB PMP2 POLR3B PRPS1 RAF1 RYR2 SCN11A SELENOI SIL1 SLC52A2 SOX10 SPTAN1 SUCLA2 TECPR2 TNNT2 TTN UBA1 VRK1 XPA

Column: ENE-32-e70301-s001.docx-0-ABCC9; ENE-32-e70301-s001.docx-0-ABCC9_1
Genes (51): AGTPBP1 AP1S1 ATL1 BAG3 C19orf12 CAV3 CNTNAP1 CRYAB DCTN1 DHX9 DNMT1 DSTYK EMD FA2H FGF14 FXN GBF1 GNB4 HARS1 HOXD10 IGHMBP2 JUP KIF1B LAMP2 LYST MCM3AP MPV17 MYL2 NAGLU NEMF NUDT2 PDLIM3 PKP2 PMP22 PPOX PRX RBM20 SACS SCN5A SEPTIN9 SLC12A6 SLC52A3 SPART SPTBN2 SURF1 TFG TPM1 TTPA UBA5 VWA1 XRCC1

Column: ENE-32-e70301-s001.docx-0-ABHD12; ENE-32-e70301-s001.docx-0-ABHD12_1
Genes (52): AGXT APOA1 ATL3 BCKDHB CCT5 CFAP276 COA7 CSRP3 DEGS1 DMD DRP2 DTNA EMILIN1 FAH FHL1 GALC GDAP1 GNE HEXA HRAS INF2 KARS1 KIF5A LAS1L MAP1B MED25 MPZ MTTP MYL3 NDRG1 NEXN OPA1 PDYN PLEKHG5 PNKP PRDM12 PTEN REEP1 SBF1 SCN9A SETX SLC1A3 SLC5A6 SPAST SPTBN4 SYT2 TIA1 TRIM2 TTR VAPB WARS1 YARS1

Column: ENE-32-e70301-s001.docx-0-ACOX1
Genes (52): AIFM1 APTX ATM BICD2 C1orf94 CD59 COQ8A CTDP1 DES DNAJB2 DSC2 DYNC1H1 ERBB3 FIG4 GAN GJB1 GSN HEXB HSPB1 HYCC1 ITPR1 KCNA1 KLC2 LDB3 MAP2K1 MFN2 MRE11 MYBPC3 MYOT NEB NGF OPA3 PEX10 PLN PNPLA6 PRKAG2 PTPN11 RETREG1 SBF2 SCO2 SGCD SLC25A19 SLC5A7 SPG11 SPTLC1 TAFAZZIN TMEM43 TRPA1 TUBB3 VCL WASHC5 ZFYVE26

Column: ENE-32-e70301-s001.docx-0-ACTA1
Genes (52): ALDH3A2 ARHGEF10 ATP1A1 BRAF CACNB4 CHCHD10 COX20 CYP27A1 DGUOK DNAJB6 DSG2 DYSF ERCC6 FBLN5 FKTN GAA GARS1 GJC2 HINT1 HSPB3 ITPR3 KCNA2 KRAS LITAF MAP2K2 MMACHC MT-ATP6 MYH14 MYOZ2 NEBL NIPA1 PCYT2 PEX7 PLP1 POLG PRKCG PTRH2 RFC1 SCARB2 SCP2 SH3TC2 SLC25A46 SORD SPG21 SPTLC2 TCAP TNNC1 TRPV4 TWNK VCP WNK1 ZFYVE27

Column: ENE-32-e70301-s003.docx-0-ARHGEF10
Genes (5): FIG4 HINT1 LMNA NDRG1 SBF2
